Paper: PMC4747468
Source: Rummagene, which extracts columns of genes from supplementary tables. Genes are given as human symbols even where the study used another organism, and not in the table's order.

Column: pone.0148746.s005.xls-Sheet0-Unnamed_5
Caption: only. Finally, we obtained a group of 32 miRNAs that associate with 348 mRNAs (**S2 Table**)  List of the mRNA-miRNA pairs of ccRCC patients diagnosed with metastasis.(XLS)  Click here for additional data file
Genes (352): DYRK1A PPP1R7 CCN2 ACP1 DOCK7 NT5C3A NEDD4 BNIP2 ITGA2 CDCP1 GTPBP3 PGM1 CD44 FADD ID2 FBN1 NUFIP2 SLC3A2 GSTM4 CXCL8 MCPH1 LIFR TRIM9 IL1R1 IGFBP5 WT1 TRMT13 HIPK3 LOXL2 SYNE1 SYPL1 DICER1 BCL6 SLC7A1 MLLT1 TIMELESS MAP4K4 PPP3CA LIPA ABCB1 GALNT1 COIL GPD2 CSNK1D ENPP6 SP1 FADS2 SLC4A7 EIF3J COL4A2 CAV2 LYPLA2 TMEM87A CDKN1C STAT1 SLC16A10 UHRF1 AJUBA GNAI2 CALCOCO2 HNRNPM IRAK1 PCDHB10 YY1 MAP2K4 MCL1 RNASEL PRIM1 BSG ATG2B CDC14A DHX57 SLC25A32 OSBPL2 SNAP23 BACE1 MYLIP TUBB2A PRRG4 TET1 MICA FBXO33 IFRD1 TCF21 BLMH IFIT5 PDCD6IP CRIM1 MTRR COL1A1 MYC HRAS MET COL1A2 HDHD2 NT5DC1 HMGA1 NPR3 INSIG1 NRAS SNX15 ID3 KRAS LTN1 ATRX SMOX NT5E CD276 MAP2 NLK IRF5 TYMS TMED3 HSPB6 PPM1D MTAP DMTF1 CDKN3 IPO4 VEZT ARID4B PNP ATG9A BECN1 ATAD3B CCND1 CEMIP2 RUNX3 CASP3 ARL2 TDG CA12 CFH PRRC2A CCL8 JARID2 ZFP36L1 UAP1 P4HA2 TENM2 MYO10 NUCLEOLIN CASP7 SLC38A2 ACP2 TUBA1A RBM19 E2F3 TLR4 TNFRSF10B PURA OSBPL8 ETS1 BCL2 BCL2L11 TAGLN DIPK1A IL1RN CDKN1A POGLUT3 EGFR COL5A2 PTEN AGO3 RHOG BMPR2 TP53 HOXA5 WDR44 HK2 PPIC VSIR PERP CHD1 SCD MAP2K7 LYSET NCEH1 ADCY9 DNMT3A TGFBR2 AGO4 PHLDB2 KLF4 PAFAH1B2 GPAM HDAC4 COL4A1 LAMB3 TMCO1 SPRY2 NXN PTAFR ACVR1B COL3A1 MAPKAP1 S1PR1 FAM3C LTB BMI1 SPARC AGO1 RB1 KIF22 WEE1 STRN VTI1B PKD2 PLAG1 PPARG CLDN12 SIGMAR1 NOTCH1 NCOA3 HMOX1 TPPP3 NOVA1 SLC45A3 VPS45 SIRT1 ATP2A2 MED28 CAPG BCL2L1 AKAP8 ACVR1 MCM10 PLCG1 OTULINL FOXO1 CDH5 KITLG IGF2BP2 HBP1 PSAT1 SNCA NFIB ERBB2 CCN1 HACE1 TMED7 ANAPC16 ABCA1 IL6R TIMP3 CADM1 RHOB UBE2I MBNL1 WNT5A KCTD3 LDAH VEGFA GFM1 PHKB TNFAIP2 PIK3R1 ANXA1 LRRC8C KLF13 HERC6 CCR5 ZNF385A TAF9B TGFBR1 RUNX2 JAK1 EIF4E CXCR4 COL15A1 MR1 SLC7A6 CREBL2 SOD3 AKTIP TXNIP DUSP12 MYCN ANAPC1 VIM CRHBP CASP6 MEF2D MYD88 XBP1 TLR1 PXDN RAB27B FRG1 BTG2 IL1RAP CNOT9 JUN SLC1A4 ITCH GALNT7 NLGN1 BCL2L2 SLC38A1 RAF1 TMSB15A ERBB4 CDC42 IGF1R SEC23A CXCL12 SLC12A1 CBFB ITGB3 BMP2K CCNA2 DOCK5 CSDE1 EPHA2 VOPP1 NASP CEBPG MAZ TPM2 POLE2 CPNE8 CREB1 IKBKB SET PTGS2 EIF4G2 IGFBP3 TAC1 GRB2 PTGFRN ESR1 SGPL1 SMAD4 IGF2R SLC25A24 ATF6 CD40 PRDM1 OMA1 BRCA1 LAMC1 GAS7 PHF6 S100A9 HELZ PA2G4 KRT19 SMC1A THBS1 CDK6 CD1D ZNF559
